Paper: PMC8040386
Gene lists read by software from the paper's tables and supplementary files (Rummagene). Names were converted to human gene symbols, whatever the organism studied; row order is not kept.

Column: sj-docx-11-tam-10.1177_17588359211006949.docx-0-EIG1
Caption: sj-docx-11-tam-10.1177_17588359211006949 – Supplemental material for Development and external validation of a composite immune-clinical prognostic model associated with EGFR mutation in East-Asian patients with lung adenocarcinoma  Click here for additional data file
Genes (5): SEMA3G, OXT, ANGPT4, FABP7, S100A2

Column: sj-docx-11-tam-10.1177_17588359211006949.docx-0-EIG2
Genes (5): BDNF, INHBE, TEK, SERPIND1, PI3
